Paper: PMC13543593
Source: Rummagene, which extracts columns of genes from supplementary tables. Genes are given as human symbols even where the study used another organism, and not in the table's order.

Column: 12906_2026_5439_MOESM1_ESM.docx-15-Unnamed_1
Genes (7): F5 F9 F8 F3 F2 F7 ATP5PF
